Paper: PMC5471263 (part 2 of 2)
Source: Rummagene, which extracts columns of genes from supplementary tables. Genes are given as human symbols even where the study used another organism, and not in the table's order.

Column: 41598_2017_3707_MOESM7_ESM.xls-dla-miR-319a-3P-Target_gene
Caption: such as “synapse organization,” “neuron migration” and “axon guidance” (Fig. 5F and Supplementary Table **S6**)  Table S6
Genes (74): AGAP1, ANKRD28, ATRX, BEND4, BHLHE22, BMPER, CBL, CCND2, CDC40, CLOCK, CREBZF, DACH1, DAZ1, DAZ2, DAZ3, DAZ4, DAZL, DYRK1A, EFHD2, EIF2S1, EN2, EPHA7, ESRP2, FNBP1, FOXO1, GRB2, GRSF1, HACD1, KIAA1549L, KLF3, LENG9, LRP6, MAPK1, MEF2D, MFAP5, MIX23, MOBP, NECAB1, NSFL1C, NUFIP2, PHC1, PHF21A, PHOX2B, PPP1R2, PRKAR2A, RANBP10, RAP1B, RBM14, RC3H1, RIMBP2, RIMKLA, RIT1, RTKN2, SETD7, SLC30A8, SPTB, STIM1, STK4, TBKBP1, TBL1XR1, TET2, TMX3, UBE2W, UBFD1, USP9X, USP9Y, VPS13B, VTA1, WLS, YTHDC1, ZNF280C, ZNF385A, ZNF706, ZNRF2

Column: 41598_2017_3707_MOESM7_ESM.xls-dla-miR-535-5P-Target_gene
Caption: such as “synapse organization,” “neuron migration” and “axon guidance” (Fig. 5F and Supplementary Table **S6**)  Table S6
Genes (61): ABL2, ABTB2, ARHGAP44, ARID3B, ARL8B, BDNF, BNC2, BPNT2, CDK14, CDK17, CHD6, CNOT8, DCUN1D3, EIF5A2, ENC1, FAM91A1, FRMD4A, GABBR2, GPR68, HDGF, HLF, HNRNPA3, HSPA4, IGFBP5, KCNA3, KCNC1, KPNA1, LARP4, LHFPL4, LRCH2, MAPRE3, MARF1, NEGR1, NYAP2, PAFAH1B1, PAX3, PDCD6IP, PPP2CB, PPP2R1B, RAG1, RANBP2, RBM15B, RMND5A, S100PBP, SACK1A, SBSN, SCAF8, SLC7A2, SOX21, STARD7, SYT13, THBS2, TUBD1, UBTF, USP28, WDR72, XYLT1, ZBTB47, ZC3H7B, ZFHX4, ZMYM3

Column: 41598_2017_3707_MOESM7_ESM.xls-dla-miR-156h-5P-Target_gene
Caption: such as “synapse organization,” “neuron migration” and “axon guidance” (Fig. 5F and Supplementary Table **S6**)  Table S6
Genes (212): ABL2, ABLIM1, AFDN, AGA, AHCYL1, AKAP11, ANKRD13C, ANKS1B, ARB2A, ARCN1, ARHGAP24, ARHGAP26, ARHGEF9, ARID2, ARK2C, ARL3, ARMC1, ARNT, ASCC3, ASH1L, ATG5, ATP5PF, ATXN1, BAZ2A, BBS12, BLOC1S5, BLTP3A, BMPR2, BRINP2, BRK1, C6orf89, CADPS, CALCRL, CALM2, CAPRIN1, CAPZB, CCNC, CDC42BPB, CDH22, CDIN1, CELF4, CEP135, CEP85, CHL1, CNOT6L, CNTN4, CNTN5, CNTNAP2, CORO1C, CSRNP3, CTNND2, CYFIP2, CYP26B1, DBR1, DCAF12, DDN, DEAF1, DIP2B, DMD, DPY19L1, DSEL, DTX3L, E2F3, EEF1AKMT3, EFNB1, EHD3, EPHA2, ERBB4, ERMP1, EXOC5, FAXC, FBXO33, FERRY3, FGFR1, FIGN, FOXJ2, GABARAPL1, GCLM, GIT1, GMCL1, GRIA2, GRSF1, GSTZ1, HACD3, HDAC2, HIF1AN, HNRNPA3, HOXB3, HTR2A, HTR5A, HTR7, ICA1L, INO80C, KAT7, KCMF1, KCNA1, KCNMA1, KIAA1549L, KIF3B, KLF12, KLRG1, KRABD4, LECT2, LIN28B, LRATD2, LRFN2, LZTR1, MAGI2, MBNL1, MECP2, MED14, MMP16, MPP3, MRO, MTPN, MYRIP, NKX2-1, NLGN3, NOVA1, NUFIP2, ONECUT2, OPCML, OR51E2, OTUD4, PCSK2, PDE5A, PELI2, PGM2L1, PGM5, PGR, PIGR, PODXL, PPM1E, PPP1R12B, PPP1R9B, PPP3CA, PRKD1, PRM1, PTEN, PTPRT, PURB, R3HDM2, RAB11FIP2, RAB1A, RAB38, RAB39B, RAC1, RAP2B, RBM23, RC3H1, RGS7BP, RIMKLA, RNF2, RPS6KA3, RTF1, SCAF11, SEC61B, SEMA4C, SESN1, SMAD2, SMAD3, SMIM21, SNAP25, SOCS5, SORCS3, SPA17, SPRY3, SPTBN1, SRRM2, SSR3, ST8SIA2, ST8SIA4, STXBP4, TCF12, TEX261, TGFA, TMTC1, TNR, TPRG1, TRIM33, TSPYL4, UBE2G1, UBE2L3, UBE2Q2, UBE2W, UBE2Z, UBQLNL, UBTF, UQCC1, USH2A, VANGL2, VAV3, VCPKMT, WASF3, WNK3, XIAP, XPO4, XPO6, XYLT1, YOD1, YPEL1, YPEL2, ZBTB24, ZDHHC3, ZFAND5, ZFHX3, ZIC1, ZIC4, ZIC5, ZMAT2, ZNF148, ZNF687

Column: 41598_2017_3707_MOESM7_ESM.xls-dla-miR-1310-5P-Target_gene; 41598_2017_3707_MOESM7_ESM.xls-dla-miR-1311-5P-Target_gene
Caption: such as “synapse organization,” “neuron migration” and “axon guidance” (Fig. 5F and Supplementary Table **S6**)  Table S6
Genes (109): ABCG1, ADGRL2, AGAP2, ARID3B, ATG12, C1orf115, CANT1, CCM2L, CDKN1A, COG3, COL11A1, CSRNP1, CTDSP2, DAAM2, DAB2IP, DCLRE1B, DCP2, DIP2B, DLC1, DLGAP4, DROSHA, EEF2K, EHF, ETV6, FAXC, FMNL3, FNDC3B, FOXN3, GID4, GRIA4, GRID1, HES7, HS3ST1, IP6K1, KANK4, KCNA7, KLF3, LIN7C, MAMDC4, MAPK1IP1L, MICOS13, MNMIP1, MRPS9, MRTFA, NECAP1, NFIB, NT5C2, OPCML, PAPPA, PCDHGA1, PCDHGA10, PCDHGA11, PCDHGA12, PCDHGA2, PCDHGA3, PCDHGA4, PCDHGA5, PCDHGA6, PCDHGA7, PCDHGA8, PCDHGA9, PCDHGB1, PCDHGB2, PCDHGB3, PCDHGB4, PCDHGB5, PCDHGB6, PCDHGB7, PCDHGC3, PCDHGC4, PCDHGC5, PIK3R3, PLXDC1, PMEPA1, PRPF40A, PSD2, RAB15, RAPH1, RARG, RFWD3, RUNDC3A, SAMD4B, SCML4, SDHAF2, SERPINB9, SLC25A25, SLC46A1, SLC8A2, SMPD3, SPRY1, SUN1, SVIP, TEX261, THAP3, THRAP3, TMEM132E, TMEM260, TRIM25, TUB, UNC5D, USB1, USF3, USP7, VAMP5, VDR, VGLL4, WASF1, ZFYVE27, ZMAT2

Column: 41598_2017_3707_MOESM7_ESM.xls-dla-miR-1310-3P-Target_gene
Caption: such as “synapse organization,” “neuron migration” and “axon guidance” (Fig. 5F and Supplementary Table **S6**)  Table S6
Genes (688): AAK1, ABCA12, ACSL3, ACVR1B, ACVR1C, ACVR2B, ADAM9, ADAMTS9, ADAP2, ADAT2, ADCY2, ADCYAP1, ADGRB3, ADGRF3, ADGRL2, ADRA2A, ADRB2, AFF4, AGGF1, AGL, AIF1L, AJUBA, AKAP6, ALPK3, AMER1, AMMECR1, ANKRD28, ANKRD7, ANKZF1, ANOS1, ANTXR2, AP1S3, AP3M1, ARCN1, ARFGEF1, ARFGEF2, ARHGAP26, ARHGAP29, ARHGEF18, ARHGEF3, ARIH1, ARL14, ARPP19, ARRDC3, ASAP2, ASCL1, ASF1A, ATP10A, ATP11A, ATP11B, ATP1A2, ATP2B1, ATP2B2, ATP6V0A2, ATP8A1, ATP9A, ATP9B, ATXN1, ATXN2, ATXN7L1, B3GALT2, BACH2, BAIAP2, BCAP29, BCL11B, BCL2L15, BCL2L2, BCL7A, BCL7B, BCLAF1, BCLAF3, BDNF, BHLHE22, BHLHE41, BIVM, BPNT1, BSN, BTF3L4, BTRC, C1orf94, C9orf40, CA13, CACNA2D2, CALML4, CALN1, CAMSAP1, CASP3, CASQ2, CBL, CBX2, CBX4, CCAR1, CCDC178, CCM2, CCNT2, CDC14A, CDC14B, CDC42EP3, CDYL, CELF2, CELF4, CELF5, CELSR2, CEP85, CGGBP1, CHD5, CHD7, CHD9, CHMP1A, CKAP5, CLCF1, CLDN14, CLEC3A, CLSTN1, CNBP, CNNM1, CNOT1, CNOT2, CNOT6L, COL11A1, COL18A1, COL1A2, COP1, CORO1B, CORO2B, CPAP, CPEB2, CPEB3, CPSF2, CRACD, CREBRF, CRISPLD2, CRMP1, CSDE1, CSMD2, CSTF2T, CTDP1, CTNND1, CXCL3, CYP26B1, DACH1, DCAF12, DCAF12L1, DCAF8, DCUN1D2, DCX, DDO, DDX3X, DDX3Y, DENND11, DIAPH2, DIP2B, DIP2C, DIPK1A, DLGAP2, DLX1, DLX2, DNAJA2, DNAJB9, DNM1L, DSE, DYRK2, E2F7, E2F8, EAF1, EBF3, EDNRA, EEF1A1, EFNA3, EGLN2, EIF2S1, EIF5A, ELAVL1, ELFN2, ELL2, ENAH, ENPEP, EPB41L5, EPC2, ERLIN2, ERO1A, ERP29, ERP44, ETV1, EVI5, EXOC5, EXTL3, EZR, FABP2, FAF2, FAM110B, FAM120A, FAM133B, FAM168B, FAM32A, FAM53C, FAR1, FBXL17, FBXO11, FBXO33, FBXO45, FBXW11, FCHSD2, FGF7, FKBP5, FLRT3, FMN2, FMR1, FNBP1L, FNIP1, FOXK1, FOXN2, FOXN3, FOXO1, FOXP1, FOXP4, FRMD4A, FYTTD1, FZD1, FZD4, FZD8, GABRA4, GABRG1, GAGE1, GALNT13, GALNT4, GARRE1, GAS1, GBP7, GDF6, GFRA2, GHR, GID4, GIP, GJA1, GLCE, GLIS2, GLUD1, GLUD2, GMFB, GNA13, GNG11, GNPNAT1, GOLGA4, GOLM2, GOSR1, GPD1L, GPD2, GPR85, GREM2, GRIA3, GRN, GSE1, GTF2F2, GTPBP1, GUCY1B1, HAGH, HAND1, HDAC4, HDAC9, HDGFL3, HELZ, HMGB3, HMGCS1, HNRNPA2B1, HNRNPD, HNRNPUL2, HOXA3, HOXB8, HS6ST2, HSCB, HSPA12A, HTRA3, ID2, IFT80, IGFBP3, IL18R1, IL20, IL2RG, ILK, IMPDH2, IRAK4, IRX4, IRX5, ITGB8, JAG2, JMY, KATNBL1, KCMF1, KCNC1, KCNJ2, KCNK2, KCTD18, KHDRBS1, KIAA0408, KIAA1549, KIT, KLF11, KLF12, KLHL31, KLRG1, KPNA4, KRAS, KRT13, KSR2, LARP4, LBH, LBR, LCORL, LIX1, LMX1A, LRP2BP, LRP6, LRRC41, LRRC75A, LRRTM3, LYSMD3, MAB21L1, MAB21L2, MAF1, MANEA, MAP2K4, MAP3K1, MAP3K14, MAPK4, MARCKS, MARS2, MATN3, MBNL1, MBNL2, MBTD1, MCC, MCMBP, MED28, METTL8, MEX3A, MEX3B, MEX3C, MFSD11, MGAT2, MIA3, MICAL3, MID1, MINDY2, MMAB, MMACHC, MOB1B, MOCS2, MREG, MRTFB, MSL1, MSRB3, MTCP1, MTF1, MTFMT, MTMR12, MTMR9, MTTP, MYCN, NAA50, NAALADL2, NAMPT, NAV3, NCBP3, NCOA3, NDUFB6, NEMP1, NEXMIF, NHS, NIN, NLGN2, NOD2, NOVA1, NPAS2, NPTX1, NR3C1, NR4A2, NRCAM, NRN1, NSG1, NT5C2, NT5DC3, NUFIP2, NUP153, NUP58, OAZ1, ONECUT2, ORMDL1, OSBPL3, OSBPL8, OTP, PAIP2, PAIP2B, PAQR5, PARD6B, PARPBP, PATL1, PAX6, PAX9, PAXBP1, PBX1, PCGF3, PCM1, PCNX1, PCSK1, PEG10, PELI2, PGGT1B, PHAF1, PHF13, PHF2, PHF21A, PHF8, PI4K2B, PIK3C2B, PLCB4, PLCG1, PLCXD3, PLEC, PLEKHG1, PLPPR5, PLSCR4, PLXNA2, PLXNA4, PNMA8A, PNPLA4, PODXL, POLR2A, POU3F2, PPARGC1A, PPIA, PPIG, PPP1R12B, PPP2R5E, PPP3CA, PPP5C, PRDM2, PRDM5, PRKAA1, PRKACA, PRPF40A, PRR14, PSD3, PSIP1, PSMD11, PSPH, PTBP2, PTBP3, PTGFRN, PTPN18, PTPRB, PTPRG, PUM2, PURB, RAB1A, RAB33B, RAB35, RAB40B, RAD23A, RAD23B, RANBP2, RANBP9, RAP2B, RAP2C, RARG, RASGEF1A, RAVER1, RBBP6, RBFOX1, RBFOX2, RBM33, RCHY1, RCOR1, REEP3, REP15, REV1, RFFL, RGMA, RGS13, RGS22, RIC8B, RIMS4, RIOX2, RIPK2, RND2, RNF144A, RNMT, RPRD1A, RPS27L, RPS6KA3, RSAD2, RTN3, RUNX2, S1PR1, SAFB2, SAMTOR, SATB1, SBDS, SCAMP1, SCHIP1, SEC23A, SEC61A2, SEMA3E, SEMA6A, SENP2, SF3B5, SFR1, SGIP1, SGK3, SH2B3, SH3PXD2A, SH3TC2, SHANK2, SHOX2, SIPA1L1, SKAP2, SKP1, SLAMF1, SLC12A6, SLC16A4, SLC16A7, SLC25A34, SLC25A44, SLC2A13, SLC33A1, SLC35F4, SLC38A1, SLC5A12, SLC71A2, SLC8A1, SLF2, SLIT2, SMAD6, SMC6, SNAP23, SNRK, SNX16, SNX27, SNX30, SOCS1, SORCS1, SORT1, SOX11, SOX21, SP4, SPART, SPAST, SPATS2, SPICE1, SPMIP4, SPOPL, SPRYD4, SPSB4, SPTBN1, SPTSSA, SRD5A3, SRSF3, SRSF6, SRSF7, SRXN1, SSTR1, SSX2IP, STAG2, STK40, STOX2, STX12, STX17, STXBP5L, SUDS3, SURF4, SUSD6, SWAP70, SYT11, SYTL2, TAL1, TARDBP, TASP1, TBC1D12, TBC1D8B, TBC1D9B, TBCC, TBPL1, TCEA1, TCERG1, TCF12, TCF4, TDRD6, TENT4A, TET3, TFAP2A, TFAP4, TGFBR2, THAP11, THAP6, THOC2, TIAM1, TIFA, TIGD3, TIMP2, TLK2, TLN2, TLX3, TMBIM1, TMEM106B, TMEM14B, TMEM14C, TMEM170B, TMEM178A, TMEM181, TMEM245, TMEM52, TMEM87A, TMEM97, TMSB4X, TNK1, TNKS2, TNRC6B, TOB1, TOE1, TOMM70, TOX3, TPD52, TPD52L1, TRAFD1, TRAM2, TRMT1L, TRNP1, TRPS1, TSPAN9, TSPYL2, TTN, TTPAL, U2SURP, UACA, UBAC2, UBE2B, UBE2G1, UBE2K, UBE2Q2, UBE2Z, UBE3A, UBFD1, UBR1, UBR3, UBR5, UHRF1, UPP2, UQCRB, USF3, USP25, USP34, VASH1, VAV2, VGLL3, VIM, WASF3, WDR26, WDR76, WDR83OS, WWC2, XIAP, XPNPEP3, XPO4, XPR1, XYLT1, YOD1, YPEL2, YWHAZ, ZBTB39, ZBTB9, ZC3H18, ZC3H6, ZCCHC3, ZFAND1, ZFC3H1, ZMYM2, ZMYND11, ZNF143, ZNF148, ZNF318, ZNF322, ZNF473, ZNF501, ZNF518A, ZNF609, ZNF704, ZNG1A, ZYG11B

Column: 41598_2017_3707_MOESM7_ESM.xls-dla-miR-1311-3P-Target_gene
Caption: such as “synapse organization,” “neuron migration” and “axon guidance” (Fig. 5F and Supplementary Table **S6**)  Table S6
Genes (417): AAK1, AAMDC, AARS1, ABCC4, ABCG8, ABHD12, ACP3, ACTN2, ACTR8, ADAMTS1, ADPRHL1, AGAP1, AGAP3, AGXT2, AKAP5, AKIP1, ALG13, ALX1, AMMECR1L, APC, APP, ARF1, ARFGEF2, ARHGAP18, ARHGDIB, ARHGEF25, ARID1A, ARID1B, ARL4C, ARL6IP5, ARNT, ATP11B, ATP2B4, ATP6V1A, ATP6V1C1, ATP7B, ATXN7L1, BACH1, BAHCC1, BCL6, BET1, BHLHE40, BICDL1, BNC2, BSN, BTAF1, BTG3, BTRC, C2CD3, CAB39L, CAMK2N1, CAP1, CAPN12, CBL, CBLN2, CCDC178, CCDC63, CCDC88B, CCP110, CCPG1, CD109, CD300LF, CD59, CD74, CDC23, CDC50B, CDH17, CDK6, CDX1, CEBPD, CENPP, CEP63, CFAP91, CHUK, CLASP1, CLCN5, CLCN6, CLGN, CLSTN2, CLTA, CLXN, COL1A1, COL26A1, COL4A3, COL5A3, CPN2, CPNE2, CREB5, CREBL2, CSGALNACT2, CSRNP2, CTBP2, CYB5B, CYB5R4, CYTH4, DAZAP2, DDX23, DDX39A, DENND11, DLG2, DLGAP2, DLGAP4, DNAJA1, DNAJA2, DNM1, DNM3, DPEP3, DRP2, DYRK2, DZIP3, EDARADD, EFCAB14, EHD3, EHF, EIF4B, ELOVL6, EMC8, ENTREP1, EPB41L4B, EPHA8, EZR, FAM107A, FAM171B, FAM177A1, FAM181A, FAM219B, FAM229B, FAM43A, FAM53C, FBXL3, FBXO24, FBXO27, FGF23, FIGNL1, FLYWCH2, FNIP1, FOXJ3, FRMD4A, FSTL5, FXR2, GATA2, GDF9, GFOD1, GHITM, GMFB, GNG12, GNG3, GNLY, GOT1, GPATCH3, GPR62, GPR85, GRIA4, GTPBP2, HACD1, HAS2, HELZ, HIGD1A, HNRNPA3, HNRNPU, HOXA10, HOXA2, HOXA4, HTN1, HUNK, IGF1R, INSR, IRS2, ISOC2, ITGB3, ITSN2, JADE3, JTB, KCNC2, KDM1A, KDM6B, KIF11, KLHDC1, KLHL8, KLHL9, KREMEN1, KRT83, LARP4, LAT, LMAN1, LMO7, LRRN4CL, LRRTM4, LSM12, LSM14A, LUZP1, LYZL4, MAF, MAN1C1, MAOA, MAP1LC3A, MAP2K7, MAP9, MARCKS, MBD6, MCL1, MEA1, MECP2, MED13, MEIS2, METAP1, MFAP3, MIEF2, MIS18A, MKX, MMS19, MN1, MORN3, MRC1, MRO, MRTO4, MTF1, MTHFD1, MTX1, MYH10, MYH7, MYO5B, MYO6, N4BP3, NAAA, NACC1, NANP, NAV2, NEXMIF, NKX2-8, NLGN2, NMT2, NOTCH2, NTNG1, NUDT21, NYAP1, OPN3, OPN5, ORAI1, OSBPL8, OTUD6B, OTUD7B, OXSR1, P3H2, PAG1, PALD1, PALMD, PARD6G, PATL1, PCGF3, PCSK1, PCYT1B, PDCD6IP, PDE2A, PDE4DIP, PDGFRA, PDIA6, PDP2, PDZD4, PEX5, PHLDB2, PHLPP2, PIK3R1, PIWIL2, PLEKHA1, PLEKHH2, PLPP3, PLPPR5, PLXNA4, PPM1K, PPP1CB, PPP1R3C, PPP6R1, PRKCE, PRKCG, PROK1, PROK2, PRUNE2, PTCHD1, PTPN21, PTPRZ1, PURB, PYM1, R3HDM1, RAB11FIP2, RAB11FIP5, RAB39B, RAD23B, RAPH1, RARA, RASGEF1A, RBM4, RELL1, REN, REPIN1, RFX7, RHOA, RIOK3, RNF125, RNF139, RNF141, RNF169, RRP12, RSU1, RTP4, RUFY3, SC5D, SCD, SCLT1, SCN3A, SCRIB, SEC22C, SENP6, SFTPC, SGCD, SGCZ, SH2D4A, SH3GLB1, SH3TC2, SLC13A1, SLC25A1, SLC25A33, SLC27A5, SLC44A1, SLC4A11, SLIT2, SLIT3, SLTM, SMAD4, SMU1, SNX1, SNX9, SOCS6, SOX11, SPACA9, SPTY2D1, SRSF1, SS18, SSR1, ST3GAL2, STAR, STK16, STX1A, SULT1A2, SUPT7L, SYNPO2L, TAPT1, TBC1D22A, TBL1XR1, TCAF1, TCF7, TENT4B, TEX264, TFAM, THEMIS2, THUMPD1, THUMPD3, TIGD6, TIPRL, TMA7, TMCC1, TMCO6, TMED7, TMEM170B, TMEM248, TMEM259, TMEM268, TMEM52, TMEM94, TNFSF12, TNPO1, TOPBP1, TOX3, TRAPPC1, TRAPPC8, TRMT2A, TRMT9B, TTC23, TVP23B, TWF2, U2SURP, UBE2G1, UBE2J1, UBXN10, UFM1, UNC45B, UNC79, USP25, UVRAG, VMAC, VSX2, VTI1A, VWA3B, WASF1, WASHC4, WIZ, XAF1, XPNPEP1, XPO4, XYLT1, YTHDF1, ZBTB17, ZBTB39, ZCCHC4, ZFX, ZIC1, ZMYM4, ZMYND11, ZNF212, ZNF254, ZNF428, ZNF501, ZNF507, ZNF629, ZNF711, ZNF74, ZRANB1

Column: 41598_2017_3707_MOESM7_ESM.xls-dla-miR-2916-3P-Target_gene
Caption: such as “synapse organization,” “neuron migration” and “axon guidance” (Fig. 5F and Supplementary Table **S6**)  Table S6
Genes (259): ABAT, ACTR1A, ADAP2, ADGRL1, ADORA2B, AHNAK2, AKIRIN1, ALDH5A1, ANKRD52, ANTXR1, AOPEP, APCDD1, APLP1, AQP6, ARFIP2, ARHGAP31, ARHGEF17, ARIH2, BAHCC1, BCL2L11, BIRC7, BSN, BZW1, C1orf216, C6orf89, CAMK2G, CAPN5, CARTPT, CCDC6, CCL11, CCL21, CD300LG, CD44, CD6, CHRNE, CHTF8, CLPTM1, CNOT6L, COL7A1, COX7A2L, COX8A, CPEB3, CREBBP, CREBZF, CRHR1, CSF1, CSMD2, CSNK1A1, CSNK1A1L, CST9, CTDSP2, CTNNBIP1, CTNND1, CTRL, CX3CR1, CYGB, CYTH1, DAB2IP, DACT3, DBN1, DDI1, DGKA, DGKI, DHDDS, DNAJB1, DNAJB12, DNAJC27, E2F2, EEIG1, EIF2AK3, ELK1, ELMOD3, ENSA, FAM8A1, FAXC, FAXDC2, FBXO27, FBXO41, FCRL4, FGF11, FMNL3, FOXJ1, FOXK2, FRAT1, FRMD8, FRMPD2, GALNT17, GATAD2A, GATAD2B, GIPC1, GOSR1, GPRC5B, GRB10, GREM2, HDAC5, HELZ2, HSPB8, HSPBP1, HTRA3, IGF2BP1, INAVA, JPH2, KANSL3, KCNAB1, KCNAB2, KCNIP3, KCTD15, KIAA1191, KIF3B, KLF15, KLHDC3, KPNA6, LMTK3, LONP2, LPCAT3, LRRC20, LRRC71, LYPLA2, MAL, MAP3K9, MAPK1IP1L, MAPKAPK3, MESP2, METTL8, MICOS10, MIDEAS, MIEF1, MLEC, MMP19, MMP24, MMRN2, MPL, MSC, MTMR3, MVB12B, MYADM, MYRF, NAP1L1, NASP, NFASC, NFIX, NMT1, NNAT, NONO, NR4A2, NRAS, NT5DC3, OPN5, ORC5, PACS1, PATJ, PCDH9, PER1, PHETA2, PHF23, PIGT, PIM1, PLOD1, PLXDC1, PLXNA4, PODN, PPM1H, PPP1R16B, PPP2R2C, PPP5C, PRMT5, PSKH1, PTGIS, PTPN9, PTPRJ, RAB11FIP4, RAB34, RAB4B, RAD51, RAI1, RAP1A, RAPGEF3, RASAL2, RBFOX2, RNF149, RNF169, RNF38, RNFT2, RORC, RTL8C, RYBP, S100A8, S1PR1, S1PR3, SBK1, SCARA3, SCN4A, SCUBE3, SELENOH, SELENON, SEMA4F, SHE, SIN3B, SLC17A5, SLC25A34, SLC29A3, SLC31A2, SLC36A1, SLC6A17, SLCO2B1, SMG5, SMYD4, SPRY3, SPRYD3, SRCIN1, SRF, SSH2, STIM1, STK38L, STX1B, STX5, SYNGR1, SYS1, SYT9, TBC1D25, TBKBP1, TCEAL3, TCEANC2, THRB, THSD7B, TLCD3B, TMEM106A, TMEM94, TRARG1, TTC4, TTC7A, UBFD1, USP42, USP46, USP47, VCL, VDAC3, VPS37D, VPS39, WDR77, WDTC1, WIPF2, WIPF3, YJU2, YKT6, ZBTB4, ZC3H11A, ZDHHC5, ZFYVE19, ZFYVE27, ZMIZ2, ZNF134, ZNF304, ZNF512, ZNF526, ZNF618, ZNF740, ZNFX1, ZSWIM7
